Gene lists read by software from the paper's tables and supplementary files (Rummagene). Names were converted to human gene symbols, whatever the organism studied; row order is not kept.

Genes (74): AGRN AKAP4 ALAD C1QTNF1 CALR CALU CASP14 CHMP1B CHMP3 CHMP4A CLTA COL18A1 CRTAC1 CTSD CYB561 DCD DNAJC3 DSG1 ECM1 FGA FLG2 FTH1 GAS6 GGCT GPX4 GSN H3C1 H4C1 HRNR HSPA2 IFITM1 JUP KRT1 KRT10 KRT14 KRT16 KRT2 KRT5 KRT6B KRT8 KRT9 LTF MAPRE1 MARCKSL1 MYL12A NME3 NUCB1 NUCB2 OS9 PDCD10 PITHD1 PPIB PPP2CB PRSS1 PSMA3 PSMB6 PTGDS RAB11A RALA RCN2 RDH11 RPL28 RPS3A S100A7 S100A8 S100A9 SDF4 SEMG1 SEMG2 THSD4 TPM4 TUBA1B UMAD1 UMOD
Column: 42003_2022_4349_MOESM5_ESM.xlsx-Table_1-Gene_name
Caption: fifty most abundant proteins identified in the surface fraction of SF-sEVs were semenogelin-1 (SEMG1), semenogelin-**2**  Supplementary Data 2

Genes (1796): A2M AAMP AARS1 AASDHPPT ABCD3 ABCE1 ABCF1 ABCF2 ABHD10 ABHD11 ACAA1 ACAA2 ACADM ACADSB ACADVL ACAT1 ACAT2 ACBD3 ACIN1 ACLY ACO1 ACO2 ACOT7 ACOT9 ACOX1 ACSF2 ACSL3 ACSL4 ACTB ACTC1 ACTL6A ACTN1 ACTN4 ACTR1A ACTR2 ACTR3 ADAR ADH5 ADIRF ADK ADNP ADRM1 ADSL ADSS2 AFG3L2 AFP AGFG1 AGK AGPS AGR2 AHCY AHCYL1 AHNAK AHNAK2 AHSA1 AHSG AIFM1 AIMP1 AIMP2 AIP AK1 AK2 AKAP1 AKAP12 AKAP8L ALB ALCAM ALDH18A1 ALDH1A3 ALDH1B1 ALDH3A2 ALDH4A1 ALDH7A1 ALDH9A1 ALDOA ALDOC ALYREF ANK3 ANP32A ANP32B ANP32E ANPEP ANTXR2 ANXA1 ANXA11 ANXA2 ANXA3 ANXA4 ANXA5 ANXA6 ANXA7 AP1B1 AP1G1 AP1M1 AP2A1 AP2A2 AP2B1 AP2M1 AP3D1 APEH APEX1 API5 APMAP APOBEC3C APP APPL1 APRT ARCN1 ARF3 ARF4 ARFGAP1 ARHGAP1 ARHGAP29 ARHGDIA ARHGEF1 ARL1 ARL8B ARMCX3 ARPC1B ARPC2 ARPC3 ARPC4 ASCC3 ASPH ATAD3A ATIC ATL3 ATOX1 ATP13A1 ATP1A1 ATP2A2 ATP2B4 ATP5F1A ATP5F1B ATP5F1C ATP5F1D ATP5F1E ATP5MF ATP5MG ATP5PB ATP5PD ATP5PF ATP5PO ATP6AP1 ATP6V0D1 ATP6V1A ATP6V1B2 ATP6V1E1 ATP6V1G1 ATRX ATXN10 ATXN2L AVEN B2M BAG2 BAG3 BAG6 BANF1 BASP1 BCAP31 BCAS2 BCCIP BCL2L13 BCLAF1 BLTP3A BLVRA BMS1 BNIP3 BOD1L1 BOP1 BRI3BP BRIX1 BSG BTF3 BUB3 BUD31 BYSL BZW1 BZW2 C1QBP C1orf35 C2CD2 C3 C4A CAB39 CACYBP CAD CALD1 CALM2 CALR CALU CAMK2G CAND1 CANX CAP1 CAP2 CAPG CAPN1 CAPN2 CAPNS1 CAPRIN1 CAPZA1 CAPZB CARS1 CAST CAT CAV1 CBFB CBR1 CBR3 CBX1 CBX3 CBX5 CCAR1 CCAR2 CCDC124 CCDC47 CCDC51 CCDC6 CCDC86 CCT2 CCT3 CCT4 CCT5 CCT6A CCT7 CCT8 CD320 CD44 CD59 CD63 CD9 CDC37 CDC42 CDC5L CDK1 CDK11A CDK5 CDKN2AIP CDV3 CEBPZ CELF1 CEP170 CEP250 CETN2 CFL1 CFL2 CHCHD2 CHCHD3 CHCHD4 CHD4 CHERP CHML CHMP2A CHMP4A CHMP4B CHMP5 CHORDC1 CIAPIN1 CIRBP CISD1 CKAP4 CKAP5 CLASP1 CLASP2 CLIC1 CLIC4 CLINT1 CLIP1 CLIP2 CLPB CLPP CLPX CLTA CLTB CLTC CMC1 CMPK1 CMTR1 CNBP CNDP2 CNOT1 CNOT11 CNOT12 CNP CNPY2 COG3 COL6A1 COL6A2 COLGALT1 COPA COPB1 COPB2 COPE COPG1 COPG2 COPS2 COPS3 COPS4 COPS5 COPS6 COPS7B COPZ1 CORO1B CORO1C COTL1 COX17 COX20 COX4I1 COX5A COX5B COX6B1 COX6C CPNE1 CPNE3 CPOX CPSF6 CPSF7 CPT1A CPT2 CRABP2 CRIP2 CRK CRYZ CS CSDE1 CSE1L CSNK1A1 CSNK2A1 CSNK2B CSTF2 CSTF3 CTDSPL2 CTNNB1 CTNNBL1 CTNND1 CTPS1 CTSA CTSC CTSD CTSZ CTTN CUL1 CUL2 CUL4B CUL5 CWC22 CYB5A CYB5B CYB5R1 CYB5R3 CYC1 CYCS CYFIP1 CYP51A1 CYRIB DARS1 DAZAP1 DBN1 DBNL DCPS DCTN1 DCTN2 DCTPP1 DCUN1D1 DDB1 DDOST DDRGK1 DDX1 DDX17 DDX19A DDX21 DDX23 DDX39A DDX39B DDX3X DDX46 DDX5 DDX6 DECR1 DEK DENR DHCR7 DHRS4 DHRS7 DHX15 DHX16 DHX30 DHX36 DHX9 DIABLO DIAPH1 DIS3 DKC1 DLAT DLD DLST DNAAF5 DNAH17 DNAJA1 DNAJA2 DNAJA3 DNAJB1 DNAJB11 DNAJC10 DNAJC11 DNAJC3 DNAJC7 DNAJC8 DNAJC9 DNM1L DNM2 DNMT1 DPM1 DPP3 DPY30 DPYSL2 DR1 DRG1 DSP DSTN DTD1 DUT DYNC1H1 DYNC1I2 DYNC1LI1 DYNC1LI2 DYNLL1 DYNLL2 ECH1 ECHS1 ECI2 EDC4 EDF1 EEA1 EEF1A1 EEF1A2 EEF1B2 EEF1D EEF1G EEF2 EFHD2 EFTUD2 EHD1 EHD4 EIF1AX EIF1B EIF2A EIF2AK2 EIF2B1 EIF2B2 EIF2B3 EIF2D EIF2S1 EIF2S2 EIF2S3 EIF3A EIF3B EIF3C EIF3D EIF3E EIF3F EIF3G EIF3H EIF3I EIF3J EIF3L EIF3M EIF4A1 EIF4A2 EIF4A3 EIF4B EIF4E EIF4G1 EIF4G2 EIF4H EIF5 EIF5A EIF5B EIF6 ELAC2 ELAVL1 ELOB ELOC EMC1 EMD EML4 ENAH ENO1 ENO2 ENSA ENY2 EPB41L2 EPB41L3 EPHA2 EPHX1 EPRS1 EPS15L1 ERGIC1 ERGIC2 ERGIC3 ERH ERLIN1 ERLIN2 ERO1A ERP29 ERP44 ESD ESF1 ESYT1 ESYT2 ETF1 ETFA ETFB ETHE1 EWSR1 EXD2 EXOC4 EZR FABP4 FABP5 FADS2 FAF2 FAM120A FAM162A FAM50A FARSA FARSB FASN FASTKD4 FAU FBL FBLN1 FEN1 FERMT2 FH FHL1 FHL2 FKBP10 FKBP2 FKBP3 FKBP4 FKBP5 FKBP8 FKBP9 FLII FLNA FLNB FLNC FNTA FRMD6 FSCN1 FTO FUBP1 FUBP3 FUS FXR1 FXR2 G3BP1 G3BP2 G6PD GAA GALNT2 GANAB GAPDH GART GBA2 GBE1 GC GCN1 GDI1 GDI2 GET3 GET4 GFM1 GFPT1 GFUS GIGYF2 GIPC1 GLG1 GLO1 GLOD4 GLRX3 GLS GLUD1 GMPPA GMPPB GMPS GNAI2 GNAS GNB1 GNB2 GNG12 GNL3 GNPNAT1 GNS GOLGA3 GOLGB1 GOLIM4 GORASP2 GOSR2 GOT1 GOT2 GPATCH8 GPD1L GPD2 GPI GPKOW GPS1 GRB2 GRN GRPEL1 GRSF1 GRWD1 GSDMD GSN GSPT1 GSS GSTK1 GSTO1 GSTP1 GTF2E1 GTF2F1 GTF2I GTF3C3 GULP1 H1-0 H2AC12 H2AZ1 H2BC5 H3-3A H4C1 HACL2 HADH HADHA HADHB HARS1 HAT1 HBA1 HBD HCCS HCFC1 HDAC1 HDGF HDGFL2 HDLBP HEATR1 HEBP1 HGH1 HGS HIBADH HINT1 HK1 HK2 HLA-A HM13 HMBS HMGA1 HMGA2 HMGB1 HMGB2 HMGB3 HMGN1 HMGN2 HMOX2 HNRNPA0 HNRNPA1 HNRNPA2B1 HNRNPA3 HNRNPAB HNRNPC HNRNPD HNRNPDL HNRNPF HNRNPH1 HNRNPH2 HNRNPH3 HNRNPK HNRNPL HNRNPLL HNRNPM HNRNPR HNRNPU HNRNPUL1 HNRNPUL2 HPCAL1 HPRT1 HSD17B10 HSD17B12 HSD17B4 HSDL2 HSP90AA1 HSP90AB1 HSP90B1 HSPA1B HSPA4 HSPA4L HSPA5 HSPA8 HSPA9 HSPB1 HSPBP1 HSPD1 HSPE1 HSPH1 HUWE1 HYOU1 IARS1 IARS2 IDE IDH1 IDH2 IDH3A IDH3B IGBP1 IGF2BP2 IGF2R IGSF10 IK ILF2 ILF3 IMMT IMPA1 IMPDH2 INF2 IPO4 IPO5 IPO7 IQGAP1 IRF2BPL IRF3 ISOC2 IST1 ITGA1 ITGA2 ITGA3 ITGA6 ITGB1 ITGB4 ITIH2 ITIH3 ITPR3 IVD IWS1 JPT1 JPT2 JUP KARS1 KCNN4 KHDRBS1 KHSRP KIAA1143 KIF1B KIF3A KIF5B KIFBP KLC1 KPNA1 KPNA2 KPNA3 KPNA4 KPNA6 KPNB1 KRI1 KRT1 KRT10 KRT18 KRT19 KRT6A KRT7 KRT8 KRT86 KRT9 KTN1 L2HGDH LACTB2 LAMA5 LAMP1 LAMP2 LAP3 LARP1 LARP4 LARS1 LARS2 LASP1 LCP1 LDHA LDHB LEMD2 LETM1 LGALS1 LGALS3 LIG1 LIMA1 LMAN1 LMAN2 LMNA LMNB1 LMNB2 LMO7 LNPK LOC102724023 LONP1 LPCAT1 LRATD2 LRPPRC LRRC47 LRRC59 LRRFIP1 LTA4H LTF LUC7L2 LUC7L3 MACF1 MACROD1 MAGED2 MAGOH MAGT1 MAIP1 MANF MAP1B MAP1LC3B2 MAP4 MAP4K4 MAPK1 MAPK14 MAPRE1 MARCKS MAT2A MATR3 MAVS MAX MBNL1 MBOAT7 MCCC2 MCFD2 MCM2 MCM3 MCM4 MCM5 MCM6 MCM7 MCTS1 MDH1 MDH2 MEPCE MESD METAP1 METAP2 METTL1 METTL13 MFF MGST1 MGST3 MIA3 MIX23 MLEC MMS19 MOB1B MPHOSPH10 MPRIP MRPL1 MRPL10 MRPL12 MRPL24 MRPL53 MRPS2 MRPS22 MRPS7 MRTO4 MSI2 MSMP MSN MT-CO2 MT2A MTAP MTCH2 MTDH MTHFD1 MTHFD2 MTREX MTX1 MUC5B MVP MYADM MYBBP1A MYDGF MYH10 MYH9 MYL12A MYL6 MYLK MYO1B MYO1C MYOF NAA10 NAA15 NAA50 NACA NAE1 NAGK NAMPT NAP1L1 NAP1L4 NAPA NARS1 NARS2 NASP NAT10 NCAPD2 NCBP1 NCEH1 NCKAP1 NCLN NCOA5 NCOR2 NCSTN NDRG1 NDUFA13 NDUFA5 NDUFA8 NDUFA9 NDUFAB1 NDUFAF2 NDUFB10 NDUFS1 NDUFS2 NDUFS3 NDUFS6 NDUFV1 NDUFV2 NEDD8 NEFL NENF NES NF1 NFIX NFS1 NHERF1 NHERF2 NHP2 NIPSNAP2 NIPSNAP3A NIT2 NMD3 NME1 NME2 NMT1 NOL11 NOL3 NOL9 NOLC1 NOMO3 NONO NOP58 NOSIP NPC2 NPEPPS NPM1 NPTN NQO1 NRBP1 NRDC NSD1 NSF NSFL1C NSUN2 NT5C2 NT5DC3 NUCB1 NUCB2 NUCKS1 NUCLEOLIN NUDC NUDCD1 NUDCD3 NUDT5 NUMA1 NUP107 NUP133 NUP155 NUP160 NUP205 NUP210 NUP214 NUP50 NUP54 NUP62 NUP85 NUP93 NUP98 NUTF2 OAT OCIAD1 OCIAD2 OGDH OGFR OLA1 OPA1 OSBP OSBPL8 OSGEP OTUB1 OXCT1 OXSR1 P4HA1 P4HB PA2G4 PABPC1 PABPC4 PABPN1 PAFAH1B2 PAICS PAIP1 PAK2 PALM2AKAP2 PAPSS1 PAPSS2 PARK7 PARP1 PARVA PBDC1 PCBD1 PCBP1 PCBP2 PCLO PCMT1 PCNA PCNP PCYOX1 PDAP1 PDCD10 PDCD5 PDCD6 PDCD6IP PDHA1 PDHB PDIA3 PDIA4 PDIA6 PDLIM1 PDLIM5 PDLIM7 PDS5A PDS5B PDXK PEBP1 PELO PELP1 PEPD PEX14 PEX19 PFDN1 PFDN2 PFDN4 PFDN5 PFDN6 PFKFB4 PFKL PFKP PFN1 PFN2 PGAM1 PGAM5 PGD PGK1 PGLS PGM1 PGM2 PGM5 PGRMC1 PGRMC2 PHB1 PHB2 PHF5A PHF6 PHGDH PHKB PICALM PIN1 PIN4 PITRM1 PKM PLAA PLCB3 PLEC PLIN3 PLOD1 PLRG1 PLS1 PLS3 PML PMPCA PMPCB PNN PNO1 PNP PNPLA6 PNPT1 PODXL POFUT1 POLD1 POLR2B POLR2D PON2 POR PPA1 PPA2 PPAT PPHLN1 PPIA PPIB PPIF PPM1A PPM1G PPME1 PPP1CA PPP1CB PPP1R10 PPP1R12A PPP1R14B PPP1R2 PPP2CA PPP2R1A PPP2R2A PPP2R5D PPP2R5E PPP3CA PPP4C PPP4R1 PPP6R3 PRAM1 PRDX1 PRDX2 PRDX3 PRDX4 PRDX5 PRDX6 PRKACA PRKAG1 PRKAR1A PRKAR2A PRKCSH PRKDC PRMT1 PRMT5 PRNP PRP4K PRPF19 PRPF31 PRPF38B PRPF4 PRPF40A PRPF6 PRPF8 PRPS1 PRPSAP1 PRRC1 PRRC2C PSAP PSAT1 PSIP1 PSMA1 PSMA2 PSMA3 PSMA4 PSMA5 PSMA6 PSMA7 PSMB1 PSMB2 PSMB3 PSMB4 PSMB5 PSMB6 PSMB7 PSMC1 PSMC2 PSMC3 PSMC4 PSMC5 PSMC6 PSMD1 PSMD10 PSMD11 PSMD12 PSMD13 PSMD14 PSMD2 PSMD3 PSMD4 PSMD6 PSMD7 PSMD8 PSMD9 PSME1 PSME2 PSME3 PSPC1 PTBP1 PTCD3 PTDSS1 PTGES2 PTGES3 PTK2 PTMA PTPA PTPN1 PTPN11 PTPN23 PTRH2 PUF60 PWP2 PXN PYCR1 PYCR2 PYGB PYGL QRICH1 QTRT2 RAB10 RAB11B RAB14 RAB18 RAB1A RAB1B RAB21 RAB35 RAB3GAP2 RAB5A RAB6A RAB7A RAB8A RAC1 RACK1 RAD18 RAD21 RAD23A RAD23B RAD50 RALA RALY RAN RANBP1 RANBP2 RANBP3 RANGAP1 RARS1 RAVER1 RBBP4 RBBP7 RBM10 RBM12 RBM14 RBM17 RBM25 RBM3 RBM39 RBM4 RBM8A RBMX RBP4 RBX1 RCC1 RCC2 RCN1 RCN2 RCOR3 RDX RECQL RELA RER1 RETSAT REXO2 RHOA RIC8A RING1 RMDN1 RNF114 RNF213 RNH1 RNMT RNPS1 ROCK1 ROCK2 RPA1 RPA2 RPA3 RPL10 RPL10A RPL11 RPL12 RPL13 RPL13A RPL14 RPL15 RPL17 RPL18 RPL18A RPL19 RPL21 RPL22 RPL23 RPL23A RPL24 RPL26 RPL27 RPL27A RPL28 RPL29 RPL3 RPL30 RPL31 RPL32 RPL35 RPL35A RPL36 RPL37A RPL38 RPL4 RPL5 RPL6 RPL7 RPL7A RPL8 RPL9 RPLP0 RPLP1 RPLP2 RPN1 RPN2 RPRD1B RPS10 RPS11 RPS12 RPS13 RPS14 RPS15 RPS15A RPS16 RPS17 RPS18 RPS19 RPS2 RPS20 RPS21 RPS23 RPS25 RPS26 RPS27 RPS27A RPS29 RPS3 RPS3A RPS4X RPS5 RPS6 RPS7 RPS8 RPS9 RPSA RRBP1 RRM1 RRM2 RRM2B RRP1 RRP15 RRP1B RRP9 RSL1D1 RSU1 RTCB RTN1 RTN3 RTN4 RTRAF RUFY1 RUVBL1 RUVBL2 S100A10 S100A11 S100A13 S100A16 S100A6 SACM1L SAE1 SAFB SAMHD1 SAP18 SAR1A SARNP SART1 SART3 SBDS SCAMP1 SCAMP3 SCARB2 SCCPDH SCFD1 SCOC SCP2 SCRIB SCRN1 SCYL1 SDF4 SDHA SDHB SDHC SEC13 SEC16A SEC22B SEC23A SEC23B SEC23IP SEC24C SEC31A SEC61A1 SEC63 SEH1L SELENBP1 SERBP1 SERF2 SERPINB5 SERPINB6 SERPINC1 SERPINH1 SET SETD3 SF1 SF3A1 SF3A2 SF3A3 SF3B1 SF3B2 SF3B3 SF3B4 SFN SFPQ SFXN1 SFXN3 SGPL1 SGTA SH3BGRL3 SHMT2 SKIC3 SKP1 SLC12A2 SLC16A1 SLC16A3 SLC25A1 SLC25A10 SLC25A11 SLC25A13 SLC25A3 SLC25A4 SLC25A5 SLC25A6 SLC38A2 SLC3A2 SLC4A1AP SLC4A7 SLC7A5 SLIRP SMARCA1 SMARCC2 SMC1A SMC2 SMC3 SMC4 SMCHD1 SMN1 SMS SMU1 SNAP29 SND1 SNRNP200 SNRNP40 SNRNP70 SNRPA SNRPA1 SNRPB SNRPD1 SNRPD2 SNRPD3 SNRPE SNRPF SNTB2 SNU13 SNW1 SNX2 SNX3 SOD1 SOD2 SON SPAG9 SPATS2L SPR SPTAN1 SPTBN1 SPTBN2 SPTLC2 SQOR SQSTM1 SRC SRI SRM SRP19 SRP54 SRP68 SRP72 SRP9 SRPK1 SRPRA SRRM1 SRRM2 SRRT SRSF1 SRSF11 SRSF2 SRSF3 SRSF4 SRSF5 SRSF6 SRSF7 SRSF9 SSB SSBP1 SSR1 SSR4 SSRP1 ST13 STAG2 STAT1 STAU1 STIP1 STK10 STK26 STMN1 STOML2 STRAP STT3A STT3B STUB1 STX7 STXBP2 SUB1 SUCLA2 SUCLG1 SUCLG2 SUGT1 SUMO2 SUN1 SUPT16H SUPT5H SUPT6H SUPV3L1 SURF4 SYAP1 SYNCRIP SYNGR2 SYNJ2BP SYPL1 TACC1 TACO1 TAF15 TAGLN2 TALDO1 TANC1 TARDBP TARS1 TARS2 TBC1D5 TBCA TBCB TBCD TBL1XR1 TBL3 TCEAL3 TCEAL4 TCERG1 TCIRG1 TCOF1 TCP1 TECR TES TEX264 TFAM TFG TFRC TGM2 TGOLN2 THEM6 THOC2 THOP1 THRAP3 THYN1 TIA1 TIAL1 TIMCC TIMM10 TIMM13 TIMM44 TIMM50 TIMM9 TIMMDC1 TIPRL TJP1 TK1 TKT TLN1 TM9SF2 TMA7 TMED10 TMED2 TMED7 TMED9 TMEM205 TMEM43 TMEM70 TMOD3 TMPO TMSB4X TMX1 TMX3 TNPO1 TNPO2 TNPO3 TNS3 TOMM22 TOMM34 TOMM40 TOMM70 TOP1 TOP2A TOR1AIP1 TP53BP1 TPD52 TPD52L2 TPI1 TPM3 TPM4 TPP2 TPR TPRKB TPT1 TRA2B TRAFD1 TRAM1 TRAP1 TRIM25 TRIM28 TRIOBP TRIP11 TRIR TRMT1 TRMT10C TRMT6 TRNT1 TSLIG3A TSLIG3B TSN TSPYL5 TSR1 TTC1 TTR TUBA1B TUBA1C TUBA4A TUBB TUBB3 TUBB4A TUBB4B TUFM TWF1 TWF2 TXLNA TXN TXNDC17 TXNDC5 TXNL1 TXNRD1 TYMS U2AF1 U2AF2 U2SURP UAP1 UBA1 UBA2 UBA6 UBAP2L UBE2E1 UBE2L3 UBE2M UBE2N UBE2O UBE2V1 UBE2Z UBE3A UBQLN1 UBQLN2 UBR4 UBTF UBXN1 UBXN4 UCHL3 UCHL5 UFM1 UGDH UGGT1 UGP2 UIMC1 UPF1 UQCRC1 UQCRC2 UQCRFS1 UQCRH UROD USO1 USP10 USP14 USP39 USP4 USP5 USP7 USP9X UTP14C UTP18 UTRN VAC14 VAMP3 VAMP8 VAPA VAPB VARS1 VASP VAT1 VBP1 VCL VCP VDAC1 VDAC2 VDAC3 VIM VPS18 VPS26A VPS28 VPS29 VPS33A VPS35 VPS37B VPS4B VTA1 VTI1B WARS1 WASHC2A WDHD1 WDR1 WDR12 WDR33 WDR36 WDR43 WDR77 WDR82 WTAP XPNPEP1 XPNPEP3 XPO1 XPO5 XPO7 XPOT XRCC5 XRCC6 XRN2 YAP1 YARS1 YARS2 YBX1 YLPM1 YME1L1 YTHDF3 YWHAB YWHAE YWHAG YWHAH YWHAQ YWHAZ ZC3H11B ZC3H15 ZFR ZMPSTE24 ZNF185 ZNF207 ZNF326 ZNF622 ZNRD2 ZYX
Column: 42003_2022_4349_MOESM4_ESM.xlsx-PC3_total_lysate-Gene_name
Caption: and (iii) supernatant proteins left after isolation of surface proteins (Total minus Surface) (Figs. **1**)  Supplementary Data 1

Genes (1005): A1BG A2M AACS AARS1 ABHD14B ABI1 ACAT2 ACE ACLY ACO1 ACP1 ACP3 ACR ACTB ACTN1 ACTN4 ACTR1A ACTR3 ACY1 ADAM10 ADAM7 ADAM9 ADGRG2 ADH5 ADIRF AFM AGL AGRN AHCY AHNAK AHSA1 AHSG AK1 AKAP12 AKAP3 AKAP4 AKAP7 AKR1A1 AKR1B1 AKR7A2 AKT1 ALAD ALB ALDH1A1 ALDH1A3 ALDH7A1 ALDH9A1 ALDOA ALDOC ALOX15B ANO7 ANPEP ANXA1 ANXA11 ANXA13 ANXA2 ANXA3 ANXA4 ANXA5 ANXA6 ANXA7 AP1B1 AP1G1 AP1S1 AP2A2 AP2M1 AP3D1 APCS APEH APOA1 APOA2 APOA4 APOD APOE APPL1 APPL2 APRT ARCN1 ARF3 ARF4 ARF6 ARHGAP1 ARHGDIA ARL1 ARL3 ARL8B ARPC1B ARPC2 ARPC4 ARRDC1 ATIC ATP6AP1 ATP6AP2 ATP6V0A1 ATP6V0C ATP6V0D1 ATP6V1A ATP6V1B2 ATP6V1C1 ATP6V1E1 ATP6V1G1 ATP6V1H ATP8A1 ATP8B1 ATP9A ATXN10 AZGP1 B2M BACE2 BAG2 BAIAP2 BAIAP2L1 BASP1 BCAS1 BKGD BLTP3A BLVRB BROX BSG BTD BZW1 C1QTNF1 C1orf116 C6orf132 CA2 CA4 CAB39 CAB39L CACNA2D1 CADPS2 CALM2 CALR CALU CAMK1 CAMK2D CAMP CAND1 CANX CAP1 CAPG CAPN1 CAPN2 CAPN5 CAPNS1 CAPS CAPZA1 CAPZB CASP14 CAST CAT CBR1 CCDC18 CCT2 CCT3 CCT4 CCT5 CCT6A CCT7 CCT8 CD151 CD177 CD2AP CD38 CD47 CD55 CD59 CD63 CD81 CD82 CD9 CDC37 CDC42 CDC50A CDH1 CES5A CETN2 CFL1 CHMP1A CHMP1B CHMP2A CHMP2B CHMP3 CHMP4A CHMP4B CHMP4C CHMP5 CHMP6 CIB1 CKAP5 CKB CLIC1 CLIC4 CLTA CLTC CLU CMBL CMPK1 CNDP2 CNP COL18A1 COPA COPB1 COPB2 COPG1 COPS5 CORO1B CPE CPM CPNE3 CPZ CRABP2 CRACR2A CRB3 CRISP1 CRK CRTAC1 CRYAB CRYL1 CRYM CRYZ CSNK2A1 CSNK2B CSRP1 CST4 CSTB CTNNB1 CTSD CTTN CYB561 CYB5R2 CYFIP1 DARS1 DBI DBNL DCD DCTN1 DCTN2 DCXR DDAH1 DDAH2 DDI2 DDT DDX3Y DEFA1 DEFB126 DEFB129 DHRS7 DMXL1 DNAJB2 DNAJC3 DNAJC5 DNM2 DNPEP DOP1B DPP3 DPP4 DPYSL3 DSC1 DSG1 DSP DSTN DYNC1H1 DYNC1I2 DYNLL1 DYNLL2 ECM1 EDIL3 EEA1 EEF1A1 EEF1A2 EEF1B2 EEF1G EEF2 EFHD2 EHD1 EHD4 EIF2S1 EIF2S3 EIF3A EIF3E EIF4A1 EIF4A2 EIF4G1 EIF4H EIF5A EIF6 ELAPOR1 ELOB ELSPBP1 EML2 EMP2 ENO1 ENOPH1 ENPP3 ENTPD2 ENTPD3 EPHX2 EPS15 EPS8 EPS8L1 EPS8L2 ERGIC1 ERP44 ESD ETF1 EXOC4 EXOC5 EXOC7 EZR FABP5 FAM114A1 FAM177A1 FASN FBLN2 FBP1 FBXL20 FCGBP FDPS FGA FH FKBP4 FLG FLG2 FLII FLNB FLOT1 FN1 FNTA FOLH1 FSTL1 FTH1 FTL GAA GANAB GAPDH GAPDHS GAS6 GBE1 GBF1 GCA GCLC GDI1 GDI2 GFPT1 GFUS GGCT GGT1 GLA GLIPR2 GLO1 GLOD4 GLRX GMPPA GMPPB GMPR GNA11 GNA13 GNAI2 GNAI3 GNAQ GNAS GNB1 GNB2 GNG12 GNG4 GNMT GNPDA1 GOT1 GP2 GPC1 GPD1L GPI GPRC5B GPRC5C GPS1 GPX1 GPX4 GRB2 GRHPR GSN GSPT1 GSR GSS GSTM1 GSTM3 GSTO1 GSTP1 GSTT1 H2BC12 H3C1 H4C1 HBB HDLBP HEBP1 HEBP2 HEXA HEXB HGD HID1 HINT1 HINT3 HK1 HMGCS1 HNMT HNRNPA1L2 HNRNPA2B1 HNRNPA3 HNRNPC HNRNPF HNRNPH1 HNRNPK HP HPRT1 HPX HRNR HSP90AA1 HSP90AB1 HSP90B1 HSPA13 HSPA1B HSPA2 HSPA4 HSPA5 HSPA8 HSPB1 HSPD1 HSPH1 HUWE1 HYOU1 IARS1 IDH1 IFITM1 IMPDH2 IPO5 IQGAP1 IQGAP2 IST1 ITCH ITFG1 JUP KIAA0513 KIF13B KIF5B KIF5C KLC1 KLC2 KLC4 KLK2 KLK3 KPNB1 KRAS KRT1 KRT10 KRT13 KRT14 KRT15 KRT16 KRT17 KRT18 KRT2 KRT5 KRT6A KRT6B KRT77 KRT8 KRT9 LAMA5 LAMB2 LAMC1 LAMP1 LAMP2 LAMTOR3 LANCL1 LANCL2 LAP3 LASP1 LCP1 LDHA LDHB LDHC LGALS1 LGALS3 LGALS3BP LIN7C LIPG LMAN1 LMAN2 LMNA LPL LRBA LRP2 LRRC47 LRRFIP1 LSR LTA4H LTF LYPLA2 MADD MAMDC2 MAP2K1 MAP2K2 MAPK1 MAPRE1 MARCKS MARCKSL1 MAT2A MAT2B MDH1 MDK MFGE8 MGAM MIF MLPH MME MMP2 MON2 MPI MPO MPST MT2A MTAP MTHFD1 MTPN MUC15 MUC5B MUC6 MVB12A MVB12B MVK MXRA5 MYCBP MYH9 MYL12A MYL6 MYLK MYO1C MYO1D MYO5C MYO6 MYOF NAGK NAMPT NANS NAP1L1 NAPA NAPG NAPRT NARS1 NAXE NCKAP1 NCSTN NDRG1 NDRG3 NEDD4L NEFH NEU1 NHERF1 NHERF2 NHLRC2 NIBAN1 NIBAN2 NIT1 NME1 NME3 NOL3 NPC2 NPDC1 NPEPPS NPM1 NPNT NPR3 NSF NSFL1C NT5C2 NT5E NUCB1 NUCB2 NUCLEOLIN NUDC NUDT10 NUDT4 NUTF2 ODF2 OLFM4 ORM1 OS9 OSBP OTUB1 OXSR1 P2RX4 P4HA1 P4HB PA2G4 PABPC1 PACSIN2 PAEP PAFAH1B1 PAFAH1B2 PAICS PAIP1 PAK4 PALS1 PARK7 PATE1 PATJ PCBD1 PCBP1 PCYT2 PDCD10 PDCD4 PDCD6 PDCD6IP PDIA3 PDLIM5 PDXK PEA15 PEBP1 PEF1 PEPD PEX19 PFDN1 PFDN2 PFKL PFKP PFN1 PFN2 PGAM1 PGAP6 PGC PGD PGK1 PGK2 PGLS PGM1 PGM3 PHB1 PHGDH PHKG2 PHPT1 PHYHD1 PIP PIP4K2C PITHD1 PITPNA PKM PLA1A PLA2G2A PLA2G7 PLEC PLIN3 PLOD1 PLPP1 PLS3 PLSCR1 PM20D2 PNP PNPO PPCS PPIA PPIB PPP1CA PPP1CB PPP1R7 PPP2CB PPP2R1A PPP2R2A PPP3CA PPP3R1 PRDX1 PRDX2 PRDX4 PRDX5 PRDX6 PREP PRKAA1 PRKACA PRKAR1A PRKAR2A PRKCD PRKG2 PROM2 PRPS2 PRRT1B PRSS1 PRSS8 PSAP PSAT1 PSCA PSEN1 PSMA1 PSMA3 PSMA4 PSMA5 PSMA6 PSMA7 PSMB1 PSMB2 PSMB3 PSMB4 PSMB5 PSMB6 PSMC1 PSMC2 PSMC3 PSMC4 PSMC5 PSMD1 PSMD11 PSMD12 PSMD13 PSMD14 PSMD2 PSMD3 PSMD5 PSMD6 PSMD7 PSMD8 PSME1 PSME2 PTER PTGDS PTGES3 PTGR1 PTGR2 PTP4A2 PTPA PTPRB PTPRJ PTPRS PTRHD1 PTTG1IP PURA PYGB PYGL QDPR RAB10 RAB11A RAB11B RAB11FIP1 RAB13 RAB14 RAB18 RAB1A RAB1B RAB21 RAB23 RAB25 RAB27A RAB27B RAB2A RAB35 RAB3A RAB3B RAB3D RAB5A RAB5B RAB5C RAB6A RAB7A RAB8A RAB8B RABL6 RAC1 RAC3 RACK1 RAD23B RALA RALB RAN RAP1A RAP1B RARS1 RASEF RCN1 RCN2 RDH11 RDX RFFL RHOA RHOC RHPN2 RNASE4 RNH1 RNPEP RPL13 RPL15 RPL17 RPL23 RPL28 RPL3 RPL7 RPLP2 RPN1 RPS15A RPS16 RPS18 RPS3 RPS3A RPS4X RPS6 RPS6KA1 RPS6KA3 RPS8 RPS9 RRAS RRAS2 RUVBL1 RUVBL2 S100A11 S100A7 S100A8 S100A9 SBDS SBSN SCAMP2 SCARB2 SCRN1 SDCBP SDF4 SEC14L2 SELENBP1 SEMA3C SEMA3F SEMG1 SEMG2 SERINC2 SERINC5 SERPINA1 SERPINA5 SERPINB6 SFN SH3BGRL SH3BGRL3 SHTN1 SI SIL1 SKP1 SLAIN2 SLC11A2 SLC15A1 SLC15A2 SLC16A1 SLC18A2 SLC1A5 SLC25A6 SLC26A2 SLC26A3 SLC2A14 SLC2A3 SLC2A5 SLC31A1 SLC35F2 SLC44A1 SLC44A2 SLC44A4 SLC52A3 SLK SLPI SMIM24 SMPD1 SMPDL3B SMS SNAP23 SND1 SNX1 SNX9 SOD1 SORD SPINK2 SPINT1 SPON2 SPR SPRR2E SPTAN1 SRC SRI ST13 STAM STARD10 STAT1 STAT3 STAT6 STEAP2 STEAP4 STIP1 STK24 STK3 STK39 STX12 STX3 STXBP2 STXBP5 SULT2B1 SVIP SYNCRIP SYNE2 SYNGR2 SYPL1 SYT1 SYT7 SYTL1 SYTL4 TACC2 TAGLN2 TAOK3 TARS1 TBC1D4 TBCA TC2N TCP1 TFG TGFBR3 TGM2 TGM4 THBS4 THSD4 TIMP1 TKFC TKT TLN1 TMBIM1 TMC4 TMC5 TMED10 TMPRSS2 TNFSF10 TOLLIP TOM1 TOM1L1 TOM1L2 TOR1B TPD52 TPI1 TPM3 TPM4 TPMT TPT1 TRAPPC3 TSG101 TSPAN1 TSPAN6 TSPAN8 TSTD1 TTC38 TTLL12 TTR TTYH3 TUBA1B TUBA1C TUBA4A TUBB TUBB4B TWF1 TXN TXNDC17 TXNL1 UAP1L1 UBA1 UBA6 UBC UBE2L3 UBE2N UBE2V1 UBE2V2 UBQLN1 UCHL3 UFM1 UGDH UGP2 UMAD1 UMOD UNC13B UNC45A USP14 USP5 VAC14 VAMP2 VAMP8 VAT1 VBP1 VCL VCP VDAC1 VDAC2 VIM VPS28 VPS35 VPS37B VPS37C VPS4A VPS4B VTN VWA1 WARS1 WASF2 WBP2 WDR1 WFDC8 XPNPEP1 YWHAB YWHAE YWHAG YWHAQ YWHAZ ZG16B
Column: 42003_2022_4349_MOESM4_ESM.xlsx-Surface_of_SF-sEVs-Gene_name
Caption: and (iii) supernatant proteins left after isolation of surface proteins (Total minus Surface) (Figs. **1**)  Supplementary Data 1

Genes (1404): A1BG AACS AARS1 AASDHPPT ABCE1 ABCF3 ABHD14B ABHD17B ABHD17C ABI1 ACAP3 ACAT2 ACE ACLY ACO1 ACP1 ACP3 ACSS2 ACTB ACTC1 ACTN1 ACTN4 ACTR1A ACTR2 ACTR3 ADAM10 ADAM7 ADAM9 ADGRG2 ADH5 ADIRF ADRM1 ADSS2 AFDN AFM AGL AGRN AGTRAP AHCY AHCYL1 AHCYL2 AHNAK AHSA1 AHSG AIMP2 AIP AK1 AKAP12 AKAP7 AKAP9 AKR1A1 AKR1B1 AKR7A2 AKT1 ALAD ALB ALDH1A1 ALDH1A3 ALDH7A1 ALDH9A1 ALDOA ALDOC ALOX15B ALPL AMBP AMD1 ANKFY1 ANKIB1 ANO1 ANO6 ANO7 ANPEP ANXA1 ANXA11 ANXA13 ANXA2 ANXA3 ANXA4 ANXA5 ANXA6 ANXA7 AOC1 AOX1 AP1B1 AP1G1 AP1G2 AP1M2 AP1S1 AP2A2 AP2B1 AP2M1 AP2S1 AP3B1 AP3D1 APEH APOA1 APOA2 APOD APOE APPL1 APPL2 APRT AQP5 ARAF ARCN1 ARF3 ARF4 ARF5 ARF6 ARFGEF2 ARFGEF3 ARHGAP1 ARHGAP6 ARHGDIA ARHGEF37 ARL1 ARL3 ARL8B ARPC1A ARPC1B ARPC2 ARPC3 ARPC4 ARPIN ARRB1 ARRDC1 ASMTL ASPSCR1 ASRGL1 ASS1 ATG5 ATIC ATP1A1 ATP6AP1 ATP6AP2 ATP6V0A1 ATP6V0C ATP6V0D1 ATP6V1A ATP6V1B2 ATP6V1C1 ATP6V1E1 ATP6V1G1 ATP6V1H ATP8A1 ATP8B1 ATP9A ATRN ATXN10 AZGP1 B2M BACE2 BAG2 BAIAP2 BAIAP2L1 BANF1 BASP1 BAX BCAS1 BKGD BLVRA BLVRB BNIPL BOLA2 BPNT1 BROX BSG BSPRY BZW1 C11orf52 C1orf116 C6orf132 CA4 CAB39 CAB39L CACNA2D1 CADPS2 CALM2 CALR CAMK1 CAMK2D CAMP CAND1 CANX CAP1 CAPG CAPN1 CAPN2 CAPN5 CAPNS1 CAPS CAPZA1 CAPZA2 CAPZB CASP7 CAST CAT CBR1 CBR3 CC2D1B CCDC181 CCDC6 CCNY CCT2 CCT3 CCT4 CCT5 CCT6A CCT7 CCT8 CD151 CD177 CD2AP CD36 CD38 CD46 CD47 CD55 CD59 CD63 CD81 CD82 CD9 CDC37 CDC42 CDC50A CDC50B CDH1 CDK5 CEACAM1 CERT1 CFL1 CHID1 CHM CHMP1A CHMP1B CHMP2A CHMP3 CHMP4A CHMP4B CHMP5 CHMP6 CHTF8 CIAO1 CIB1 CKAP5 CKB CLDN3 CLIC1 CLIC4 CLSTN1 CLTA CLTC CLU CMBL CMPK1 CNDP2 CNP COASY COLEC12 COMT COPA COPB1 COPB2 COPE COPG1 COPS2 COPS3 COPS6 CORO1B COTL1 CPE CPM CPNE1 CPNE3 CPNE4 CPO CPPED1 CPZ CRABP2 CRACR2A CRB3 CREBBP CRIP2 CRISP1 CRK CRYAB CRYL1 CRYM CRYZ CSDE1 CSE1L CSNK1A1 CSNK2A1 CSNK2B CSRP1 CST1 CST3 CST4 CSTB CTH CTNNA1 CTNNB1 CTTN CUL3 CUL4A CYB561 CYBRD1 CYFIP1 CZIB DARS1 DBI DBNL DCD DCPH1 DCTN1 DCTN2 DCXR DDAH1 DDAH2 DDB1 DDI2 DDT DDX1 DDX19A DDX3Y DEFA1 DEFB104A DEFB126 DEFB129 DENR DGKA DHRS7 DHX32 DIAPH1 DIP2C DMXL1 DNAJA1 DNAJA2 DNAJA4 DNAJB1 DNAJB2 DNAJC5 DNM1L DNM2 DNPEP DNPH1 DOP1B DPCD DPEP3 DPP3 DPP4 DPYS DPYSL3 DRG2 DSTN DUOX1 DYNC1H1 DYNC1I2 DYNC1LI1 DYNC1LI2 DYNLL2 DYNLRB1 ECM1 EDIL3 EEF1A1 EEF1A2 EEF1B2 EEF1G EEF2 EFHD2 EHD1 EHD4 EIF2B2 EIF2S1 EIF2S2 EIF2S3 EIF3A EIF3B EIF3E EIF3F EIF3L EIF4A1 EIF4A2 EIF4B EIF4E EIF4G1 EIF4H EIF5A EIF5B EIF6 ELAPOR1 ELMO3 ELOB ELOC ELSPBP1 EML2 ENO1 ENOPH1 ENOSF1 ENPP3 ENTPD2 ENTPD3 EPCAM EPHX2 EPRS1 EPS8 EPS8L1 EPS8L2 ERGIC1 ERP44 ESD ETF1 EXOC1 EXOC2 EXOC3 EXOC4 EXOC5 EXOC6 EXOC7 EXOC8 EXPH5 EZR FABP5 FAM114A1 FAM168B FAM177A1 FARSA FASN FAT2 FBLN2 FBP1 FBXL20 FBXL8 FCGBP FCSK FDPS FGA FGB FGG FIS1 FKBP15 FKBP1A FKBP4 FKBP5 FLII FLNB FLOT1 FLOT2 FN1 FNBP1L FNTA FOLH1 FRK FSTL1 FTH1 G6PD GAA GALE GALK1 GALK2 GAMT GANAB GAPDH GART GAS6 GBE1 GBF1 GCA GCLC GCN1 GDI1 GDI2 GET3 GFPT1 GFUS GGCT GGPS1 GGT1 GIPC1 GLA GLB1 GLIPR2 GLO1 GLOD4 GLRX GLRX3 GLTP GMDS GMPPA GMPPB GMPR GMPR2 GNA11 GNA13 GNAI1 GNAI2 GNAI3 GNAO1 GNAQ GNAS GNB1 GNB2 GNE GNG10 GNG12 GNG4 GNG5 GNL1 GNMT GNPDA1 GNPDA2 GNPNAT1 GOLGA7 GOLPH3 GOT1 GP2 GPD1L GPI GPRC5B GPRC5C GPS1 GPX1 GPX4 GRB2 GRHPR GRK2 GSDMD GSK3B GSN GSPT1 GSR GSS GSTM1 GSTM2 GSTM3 GSTO1 GSTP1 GSTT1 GSTT2 GSTT2B GSTZ1 GUCD1 GYG1 GYS1 H2AC12 H2BC1 H2BC12 H3-3A H4C1 HAGH HBB HDHD2 HDLBP HEBP1 HEBP2 HERC4 HEXA HEXB HGD HGS HID1 HINT1 HINT3 HK1 HLA-B HMGCS1 HNMT HOMER2 HOOK1 HP HPCAL1 HPRT1 HPX HS1BP3 HSP90AA1 HSP90AB1 HSP90B1 HSPA1B HSPA2 HSPA4 HSPA4L HSPA5 HSPA8 HSPB1 HSPH1 HTATIP2 HUWE1 HYOU1 IARS1 ICA1 IDE IDH1 IDI1 IFITM1 IFITM3 ILK IMPA1 IMPDH2 INPP4B INPP5A IPO5 IPO7 IQGAP1 IQGAP2 IRF6 ISG15 ISOC1 IST1 ITCH ITFG1 ITLN1 ITM2B JPT2 KARS1 KIAA0513 KIF13B KIF1A KIF2A KIF5B KIF5C KLC1 KLC2 KLC4 KLK2 KLK3 KNG1 KPNA4 KPNA5 KPNB1 KRAS KRT1 KRT10 KRT16 KRT18 KRT2 KRT8 KRT9 LAMA5 LAMB2 LAMC1 LAMP1 LAMP2 LAMTOR1 LAMTOR2 LAMTOR3 LAMTOR5 LANCL1 LANCL2 LAP3 LARS1 LASP1 LCP1 LDHA LDHB LDHC LELP1 LGALS3 LGALS3BP LGMN LIN7C LIPG LIPI LMAN1 LMAN2 LMTK2 LPAR3 LPL LPP LRATD2 LRBA LRG1 LRP2 LRRC47 LRRC57 LRRFIP1 LRSAM1 LSR LSS LTA4H LTF LYN LYPLA1 LYPLA2 LYPLAL1 MADD MAGED2 MAN2C1 MAP2K1 MAP2K2 MAP2K4 MAPK1 MAPK14 MAPK3 MAPRE1 MARCKS MARCKSL1 MAT2A MAT2B MCF2L MDH1 MDK MEAK7 METAP1 MFGE8 MFSD6 MGAM MIF MINDY2 MLPH MME MMP2 MON2 MPDZ MPI MPO MPST MRI1 MSMB MSN MSRA MT2A MTAP MTHFD1 MTOR MTPN MUC15 MUC6 MVB12A MVB12B MVK MVP MYADM MYCBP MYH10 MYH14 MYH9 MYL12A MYL6 MYO1B MYO1C MYO1D MYO3B MYO5C MYO6 MYOF NACA NAGA NAGK NAMPT NANS NAP1L1 NAPA NAPG NAPRT NARS1 NAT1 NAXE NCKAP1 NCSTN NDRG1 NDRG2 NDRG3 NEDD4L NEDD8 NEFH NHERF1 NHERF2 NHLRC2 NHSL3 NIBAN1 NIBAN2 NIT1 NIT2 NME1 NME2 NOL3 NPC2 NPDC1 NPEPPS NPNT NPR3 NRAS NRBP1 NRDC NSF NSFL1C NT5C NT5C2 NT5DC1 NT5E NUBP1 NUBP2 NUCB1 NUCB2 NUDC NUDT4 NUTF2 OAS2 OCRL OGA OLA1 OLFM4 OPLAH ORM1 OSBP OSTF1 OTUB1 OXSR1 P2RX4 P4HB PA2G4 PABPC1 PABPC3 PACSIN2 PACSIN3 PAEP PAFAH1B1 PAFAH1B2 PAFAH1B3 PAICS PAIP1 PAK2 PAK4 PALS1 PARK7 PATE1 PATE2 PATE3 PATE4 PATJ PCBD1 PCBP1 PCBP2 PCLO PCMT1 PCYT2 PDCD10 PDCD4 PDCD6 PDCD6IP PDE11A PDIA3 PDLIM5 PDPK1 PDXK PEA15 PEBP1 PEF1 PEPD PFDN4 PFDN5 PFKL PFKP PFN1 PFN2 PGAM1 PGAP6 PGC PGD PGK1 PGK2 PGLS PGLYRP2 PGM1 PGM2 PGM3 PHGDH PHKG2 PHPT1 PHYHD1 PI4KA PIK3R1 PIP PIP4K2C PITHD1 PITPNA PITPNB PKM PLA1A PLA2G2A PLA2G7 PLCD1 PLEKHB2 PLIN3 PLOD1 PLOD3 PLPP1 PLS1 PLS3 PLSCR1 PM20D2 PMM2 PMVK PNKD PNP PNPO PODXL PPA1 PPCS PPIA PPIB PPIL1 PPM1A PPM1H PPME1 PPP1CB PPP1CC PPP1R7 PPP2CA PPP2CB PPP2R1A PPP2R2A PPP2R5D PPP3CA PPP3R1 PPP6C PPP6R2 PPP6R3 PRDX1 PRDX2 PRDX4 PRDX5 PRDX6 PREP PRKAA1 PRKACA PRKACB PRKAR1A PRKAR2A PRKAR2B PRKCD PRKD1 PRKG2 PRMT5 PROM1 PROM2 PRPS1 PRPS2 PRPSAP2 PRRT1B PRSS8 PRUNE2 PSAP PSAT1 PSCA PSEN1 PSMA1 PSMA2 PSMA3 PSMA4 PSMA5 PSMA6 PSMA7 PSMB1 PSMB2 PSMB3 PSMB4 PSMB5 PSMB6 PSMB7 PSMC1 PSMC2 PSMC3 PSMC4 PSMC5 PSMC6 PSMD1 PSMD10 PSMD11 PSMD12 PSMD13 PSMD14 PSMD2 PSMD3 PSMD5 PSMD6 PSMD7 PSMD8 PSMD9 PSME1 PSME2 PTER PTGES3 PTGR1 PTGR2 PTP4A2 PTPA PTPN11 PTPN23 PTPN6 PTPRJ PTPRS PTRHD1 PTTG1IP PYGB PYGL QDPR RAB10 RAB11B RAB11FIP1 RAB13 RAB14 RAB18 RAB1A RAB1B RAB21 RAB22A RAB23 RAB25 RAB27A RAB27B RAB29 RAB2A RAB2B RAB33B RAB35 RAB3A RAB3B RAB3D RAB43 RAB4A RAB5A RAB5B RAB5C RAB6A RAB7A RAB8A RAB8B RABGAP1 RABGGTA RABL6 RAC1 RACK1 RAD23A RAD23B RALA RALB RALGAPA2 RALGAPB RAN RAP1A RAP1B RAP1GDS1 RAP2B RARS1 RASEF RBBP9 RDH11 RDX RELA RFFL RHEB RHOA RHOC RHOG RHPN2 RIC8A RNASE4 RNH1 RNPEP ROCK1 RP2 RPL10 RPL10A RPL12 RPL13 RPL13A RPL15 RPL17 RPL28 RPL3 RPL4 RPL6 RPL7A RPLP0 RPLP1 RPLP2 RPS10 RPS11 RPS12 RPS13 RPS14 RPS15A RPS16 RPS18 RPS20 RPS23 RPS28 RPS3 RPS3A RPS4X RPS6KA1 RPS6KA3 RPS8 RPS9 RPSA RRAS RRAS2 RTCA RTCB RUFY1 RUVBL2 S100A11 S100A8 S100A9 SAR1B SBDS SCAMP1 SCAMP2 SCARB2 SCFD1 SCPEP1 SCRN1 SCRN2 SDCBP SDF4 SEC13 SEC14L2 SEC24C SEC31A SELENBP1 SEMA3C SEMG1 SEMG2 SERBP1 SERINC1 SERINC2 SERINC3 SERINC5 SERPINA1 SERPINA5 SERPINB6 SETD7 SFN SGSM3 SGTA SH3BGRL SH3BGRL2 SH3BGRL3 SH3BP4 SH3GL1 SH3GLB2 SHTN1 SI SIDT1 SIL1 SKIC2 SKIC3 SKP1 SLAIN2 SLC11A2 SLC15A1 SLC15A2 SLC16A1 SLC18A2 SLC1A1 SLC1A5 SLC22A23 SLC26A2 SLC26A3 SLC2A14 SLC2A5 SLC30A4 SLC31A1 SLC34A2 SLC35F2 SLC36A1 SLC39A2 SLC3A2 SLC44A1 SLC44A2 SLC44A4 SLC52A3 SLC5A1 SLC5A12 SLC5A8 SLC7A4 SLK SLPI SMAD4 SMIM24 SMPD1 SMPDL3B SMS SNAP23 SND1 SNF8 SNX1 SNX2 SNX5 SNX6 SNX9 SOD1 SORD SORT1 SPAG9 SPINK2 SPINT1 SPINT2 SPINT3 SPON2 SPPL2A SPR SPTAN1 SRC SRI SRPX ST13 STAM STAMBP STARD10 STARD9 STAT1 STAT3 STAT5B STAT6 STEAP2 STEAP4 STIP1 STK24 STK38L STK39 STOM STX12 STX3 STXBP1 STXBP2 STXBP5 SULT2B1 SVIP SYNCRIP SYNE1 SYNE2 SYNGR2 SYPL1 SYT1 SYT7 SYTL1 SYTL3 SYTL4 TACC2 TAGLN2 TALDO1 TAOK3 TARS1 TBC1D10A TBC1D17 TBC1D4 TBC1D9B TBCA TC2N TCP1 TDRD6 TECPR1 TES TGM2 TGM4 THOP1 THUMPD3 TIMP1 TKFC TKT TLN1 TMBIM1 TMC4 TMC5 TMCO4 TMED10 TMED2 TMED9 TMEFF2 TMEM184A TMEM63A TMPRSS2 TNFRSF13B TNFSF10 TNPO1 TNPO2 TOLLIP TOM1 TOM1L1 TOM1L2 TOR1B TPD52 TPD52L2 TPI1 TPM4 TPMT TPP2 TPT1 TRAFD1 TRAPPC3 TRAPPC6B TRIM25 TRPM8 TSC2 TSG101 TSN TSPAN1 TSPAN14 TSPAN6 TSPAN8 TSPAN9 TSTD1 TTC38 TTC39A TTC7B TTLL12 TTR TTYH3 TUBA1A TUBA1B TUBA4A TUBB TUBB4B TWF1 TXN TXNDC16 TXNDC17 TXNL1 UAP1 UAP1L1 UBA1 UBA3 UBA5 UBA6 UBC UBE2D3 UBE2K UBE2L3 UBE2N UBE2V1 UBE2Z UBQLN1 UBR1 UBR4 UBXN6 UCHL1 UCHL3 UCHL5 UEVLD UGDH UGP2 UMAD1 UNC13B UNC45A UPF1 USO1 USP14 USP5 USP7 USP9X USP9Y VAMP2 VAMP3 VAMP8 VARS1 VASP VAT1 VCL VCP VPS13C VPS25 VPS26A VPS28 VPS29 VPS35 VPS36 VPS37B VPS37C VPS4A VPS4B VTA1 VTN VWA1 WARS1 WASF2 WASHC2C WASHC4 WASHC5 WBP2 WDR1 WDR7 WDR77 WFDC8 WFDC9 XPNPEP1 XPO1 XPO7 XPOT YARS1 YBX1 YES1 YKT6 YWHAB YWHAE YWHAG YWHAH YWHAQ YWHAZ ZC3HAV1 ZDHHC20 ZG16B
Column: 42003_2022_4349_MOESM4_ESM.xlsx-Total_Lysate_SF-sEVs-Gene_name
Caption: and (iii) supernatant proteins left after isolation of surface proteins (Total minus Surface) (Figs. **1**)  Supplementary Data 1

Paper: PMC9780212 (part 1 of 2)
